Gene lists read by software from the paper's tables and supplementary files (Rummagene). Names were converted to human gene symbols, whatever the organism studied; row order is not kept.

Genes (11): BRAF, EGFR, KEAP1, KRAS, NF1, PIK3CA, PTEN, SETD2, SMARCA4, STK11, TP53
Column: v1.xml-Table_3-Genes

Genes (14): ACP5, ANK1, CNRIP1, GJB2, HES5, ICAM5, JPH3, LOX, PCDH10, SFRP2, SYNE1, TOX2, TOX3, ZNF365
Column: v1.xml-Table_4-Gene

Paper: PMC6331003
